Gene lists read by software from the paper's tables and supplementary files (Rummagene). Names were converted to human gene symbols, whatever the organism studied; row order is not kept.

Genes (102): ABCG5, ABCG8, ALDH1A2, ALPI, ANPEP, APOA2, APOH, ASB12, BDKRB1, BPIFB1, BSN, CALB1, CALCA, CCL13, CCR10, CCR2, CD274, CLSTN2, CPLX2, CTNNA2, CXCL11, CXCL9, CYP1A1, CYP2C18, CYP2C9, DNMT3A, DRD4, DSG1, FBXO2, FBXW5, FGA, FGB, FSD1, GPC3, GPR18, GPR37L1, HOXC13, HP, HPR, HSD17B1, IL10, INSL5, IRX2, KCNQ2, KIF1A, KRT24, MAEL, MAGEA11, MAGEA12, MAGEA3, MAGEA6, MMP8, MT4, NCAM1, NKX2-1, NMUR2, NPW, NR1H4, NTS, PAX7, PEX3, PPBP, PYY, RAB3C, RBFOX1, RIMBP2, SAA1, SCN2A, SLC26A4, SNAP25, SOX2, SPSB4, SST, SSTR2, SSTR5, SYCP2, SYN1, SYN2, SYNPR, SYP, TAS2R14, TAS2R30, TAS2R31, TAS2R4, TBX3, TDRD1, TDRD9, TENM2, TEX101, TH, TRIM71, TWIST1, UCHL1, UGT1A1, UGT1A10, UGT1A6, UGT1A8, UGT2B10, UNC13A, VTN, WNT6, ZIC2
Column: pone.0268436.s002.docx-0-hgnc_symbol
Caption: the obese to overweight comparisons for each CMS are shown in Fig 5 and **S2 Table**  Hub gene analysis for the obese vs.normal, obese vs. overweight, and overweight vs. normal comparisons for each CMS category.(DOCX)  Click here for additional data file

Genes (36): ALDH1A2, APOA2, BSN, CPLX2, CYP1A1, CYP2C18, CYP2C9, DNMT3A, GPC3, HOXC13, HSD17B1, IRX2, KIF1A, KRT24, MAGEA11, MAGEA12, MAGEA3, MAGEA6, MT4, NR1H4, NTS, PPBP, PYY, SYN2, SYNPR, TAS2R30, TENM2, TWIST1, UGT1A1, UGT1A10, UGT1A6, UGT1A8, UGT2B10, UNC13A, WNT6, ZIC2
Column: pone.0268436.s003.docx-0-Obese_vs_Normal
Caption: genes were commonly identified in at least 4 out of the 5 topographical algorithms (**S3 Table**)  Sensitivity analysis to assess maximal clique centrality (MCC) identified hub genes in four additional topographical algorithms.(DOCX)  Click here for additional data file

Genes (38): ABCG2, ABCG8, ALDH1A2, ALPG, APOA2, BSN, CTCFL, CYP17A1, CYP1A1, FMO1, GPC3, GRM4, HOXC13, INHA, INSL5, KIF1A, KRT24, LAMB1, MAGEA12, MAGEA3, MAGEA6, MKRN3, MT4, NLRP6, NPHS1, NPW, OLFM1, OXTR, PIK3R1, PSCA, PYY, RAB3C, SULT1A2, TAS2R30, TENM2, UGT1A10, UGT2B10, UNC13A
Column: pone.0268436.s003.docx-0-Obese_vs_Normal_1

Genes (37): ALDH1A2, APOA2, BSN, CCL25, CPLX2, CTCFL, CYP1A1, CYP2C18, CYP2C9, GCG, GPC3, HOXC13, IRX2, KRT24, LAMB1, MAGEA11, MAGEA12, MAGEA3, MAGEA6, MT4, NPHS1, NR1H4, PPBP, RAB3C, RBFOX1, SYN2, SYNPR, SYP, TAS2R30, TENM2, TWIST1, UGT1A1, UGT1A6, UGT1A8, UGT2B10, UNC13A, WNT6
Column: pone.0268436.s003.docx-0-Obese_vs_Normal_2

Genes (39): ALDH1A2, APOA2, CALCA, CHGA, CPLX2, CYP1A1, CYP2C9, DNMT3A, EGF, GCG, GPC3, GPT, HOXC13, IL10, IRX2, KIF1A, KRT24, MAGEA11, MAGEA12, MAGEA3, MAGEA6, MT4, NR1H4, NTS, PIK3R1, RAB3C, RBFOX1, SIRT1, SYN2, SYP, TAS2R30, TENM2, TWIST1, UGT1A1, UGT1A6, UGT1A8, UGT2B10, WNT6, ZIC2
Column: pone.0268436.s003.docx-0-Obese_vs_Normal_3

Genes (39): ABCG2, ALDH1A2, APOA2, BSN, CPLX2, CYP17A1, CYP1A1, CYP2C18, CYP2C9, DNMT3A, GCG, GPC3, GPR83, GPT, HOXC13, IRX2, KIF1A, KIT, KRT24, LAMB1, MAGEA11, MAGEA12, MAGEA3, MAGEA6, MT4, NR1H4, NRXN3, RAB3C, RBFOX1, SYN2, SYNPR, SYP, TAS2R30, TENM2, UGT1A1, UGT1A6, UGT1A8, UGT2B10, UNC13A
Column: pone.0268436.s003.docx-0-Obese_vs_Normal_4

Genes (37): APOH, CALB1, CCL13, CCR10, CCR2, CD274, CLSTN2, CTNNA2, FSD1, GPR18, GPR37L1, HPR, IL10, INSL5, KCNQ2, MCC, MMP8, NCAM1, NKX2-1, NMUR2, NPW, PEX3, PPBP, PYY, SAA1, SLC26A4, SNAP25, SOX2, SST, SSTR2, SSTR5, TAS2R13, TAS2R19, TAS2R20, TAS2R31, TAS2R4, TBX3
Column: pone.0268436.s003.docx-0-Obese_vs_Overweight

Genes (37): ADGRE1, C5orf58, CADPS, CALB1, CCL13, CCR10, CLSTN2, FSD1, FXYD2, GPR18, GPR37L1, HPR, INSL5, JAK3, MMRN1, NKX2-1, NPW, NPY1R, PEX3, PLA2G2A, PPBP, PYY, SAA1, SAA2, SLC26A4, SOX2, SSTR2, SSTR5, TAS2R13, TAS2R14, TAS2R19, TAS2R20, TAS2R30, TAS2R31, TAS2R4, TBX3, VEGFD
Column: pone.0268436.s003.docx-0-Obese_vs_Overweight_1

Genes (37): ATP12A, CALB1, CCR2, CD274, CLSTN2, CYP3A4, FGA, FGB, FSD1, FXYD2, GABRB2, GCG, GLIPR1, IL10, INSL5, NCAM1, NKX2-1, NMUR2, NRXN1, PPBP, PYY, RAB3C, SCN2A, SCNN1B, SCNN1G, SLC26A4, SNAP25, SOX2, SST, SSTR2, SSTR5, TAS2R13, TAS2R19, TAS2R20, TAS2R31, TAS2R4, TBX3
Column: pone.0268436.s003.docx-0-Obese_vs_Overweight_2

Genes (38): CADPS, CALB1, CCR2, CD274, CHGA, CLSTN2, CTNNA2, DRD5, FGA, FSD1, GABRB2, GCG, IGF2, IL10, INSL5, KCNQ2, KIF1A, MMP8, NCAM1, NKX2-1, NMUR2, NRXN1, PPBP, PYY, SAA1, SCN2A, SLC26A4, SNAP25, SOX2, SST, SSTR2, SSTR5, TAS2R13, TAS2R19, TAS2R20, TAS2R31, TBX3, TIMP1
Column: pone.0268436.s003.docx-0-Obese_vs_Overweight_3

Genes (36): CALB1, CALB2, CCL13, CCR10, CCR2, CD274, CLSTN2, CTNNA2, GABRB2, GCG, GPR18, IGF2, IL10, INSL5, KCNQ2, KIF5C, NCAM1, NKX2-1, NMUR2, NPW, PCDH19, PPBP, PYY, SAA1, SCN2A, SLC26A4, SNAP25, SOX2, SST, SSTR2, SSTR5, TAS2R20, TAS2R31, TAS2R4, TBX3, TIMP1
Column: pone.0268436.s003.docx-0-Obese_vs_Overweight_4

Genes (41): ABCG5, ABCG8, ALPI, ASB12, BDKRB1, BPIFB1, CALCA, CXCL9, DSG1, FBXO2, FBXW11, FBXW5, FGA, FGB, HP, MAEL, MAGEA11, MAGEA12, MAGEA3, MAGEA6, MCC, NCAM1, PAX7, PPBP, RBFOX1, RIMBP2, SCN2A, SI, SNAP25, SPSB4, SYCP2, SYN1, SYP, TAS2R31, TDRD1, TDRD9, TEX101, TH, TRIM71, UCHL1, VTN
Column: pone.0268436.s003.docx-0-Overweight_vs_Normal

Genes (40): ABCG8, ALPI, ANPEP, ASB12, BDKRB1, BEST4, C5, CALCA, CETP, CXCL9, CYP2B6, DSC3, FBXO2, FBXW11, FBXW5, FGA, FGB, HP, KRT24, KRT4, MAEL, MAGEA12, MAGEA3, MAGEA6, MTTP, NEUROD1, PPBP, SCN2A, SI, SPRR2A, SPRR3, SPSB4, TAS2R31, TDRD9, TEX101, TH, TREH, TRIM71, UNC13A, VTN
Column: pone.0268436.s003.docx-0-Overweight_vs_Normal_1

Genes (40): ABCG5, ABCG8, ASB12, BDKRB1, BPIFB1, CALCA, CXCL9, FBXO2, FBXW11, FBXW5, FGA, FGB, HP, MAEL, MAGEA11, MAGEA12, MAGEA3, MAGEA6, NCAM1, PAX7, PPBP, RBFOX1, RIMBP2, SBSN, SCN2A, SNAP25, SPSB4, SYCP2, SYN1, SYP, TAS2R31, TDRD1, TDRD9, TEX101, TGM3, TH, TREH, TRIM71, UCHL1, VTN
Column: pone.0268436.s003.docx-0-Overweight_vs_Normal_2

Genes (40): ABCG2, ABCG8, ALPI, ANPEP, ASB12, BDKRB1, BPIFB1, CALCA, DSG1, EGF, FBXO2, FBXW11, FGA, FGB, HP, IGF2, MAEL, MAGEA11, MAGEA12, MAGEA3, MAGEA6, NCAM1, NEUROD1, PAX7, PPBP, RBFOX1, RIMBP2, SI, SLC15A1, SNAP25, SOX2, SPSB4, SYN1, SYP, TAS2R31, TEX101, TH, TRIM71, UCHL1, VTN
Column: pone.0268436.s003.docx-0-Overweight_vs_Normal_3

Genes (40): ABCG2, ABCG8, ALPI, ANPEP, BDKRB1, BPIFB1, CALCA, CXCL11, CXCL9, DNMT3A, DRD4, DSG1, EGF, FGA, FGB, HP, IGF2, KRT17, MAGEA11, MAGEA12, MAGEA3, MAGEA6, NCAM1, PAX7, PPBP, RBFOX1, RIMBP2, SCN2A, SI, SLC15A1, SLC22A4, SNAP25, SOX2, SYN1, SYP, TAS2R31, TGFB2, TH, UCHL1, VTN
Column: pone.0268436.s003.docx-0-Overweight_vs_Normal_4

Paper: PMC9106217
